Gene lists read by software from the paper's tables and supplementary files (Rummagene). Names were converted to human gene symbols, whatever the organism studied; row order is not kept.

Genes (21): ICOS NRF1 OGDH HIF1A CD7 CCR7 KEAP1 CD4 CPT1A PTPRC XBP1 VDAC1 CD14 CTLA4 CD19 CS B3GAT1 IL7R OPA1 CD69 SDHA
Column: 12974_2025_3479_MOESM1_ESM.docx-0-Antigen

Paper: PMC12142972
